Gene lists read by software from the paper's tables and supplementary files (Rummagene). Names were converted to human gene symbols, whatever the organism studied; row order is not kept.

Genes (13): CAMK2A, CAMK2B, GRIA1, GRIA2, GRIA3, GRIA4, GRIN1, GRIN2A, GRIN2B, MAPK14, MPDZ, RAP1GAP, SYNGAP1
Column: v1.xml-Table_2-Gene

Paper: PMC3197973
